Source: Rummagene, which extracts columns of genes from supplementary tables. Genes are given as human symbols even where the study used another organism, and not in the table's order.

Genes (90): CCNA2, TNFRSF10B, MYC, FOXO3, MCL1, PIDD1, PPM1D, PRC1, CDC25A, PTTG1, TP53AIP1, PRKCA, TNFRSF10D, EGFR, CRADD, FADD, CCNB1, EGR1, FAS, TP63, CDKN2A, E2F1, BAX, CCNE1, FASLG, WT1, TBP, TP53BP2, BCL2A1, CDK4, SIAH1, ATM, CCNH, HDAC1, MYOD1, RELA, IL6, RPRM, KAT2B, BIRC5, CDKN1A, TSC1, PCNA, CDK1, GADD45A, CASP2, E2F3, MDM2, GML, CCNG1, TRAF2, MSH2, HK2, BBC3, CASP9, PTEN, CDC25C, BCL2, BRCA2, JUN, CCNB2, ATF3, CHEK1, IGF1R, CHEK2, ADGRB1, TNF, KRAS, RB1, BTG2, EI24, TADA3, BRCA1, SESN2, TP73, STAT1, MDM4, CCNG2, NF1, XRCC5, ATR, TP53, BID, ESR1, APAF1, MLH1, DNMT1, SIRT1, NFKB1, CCNE2
Column: 41467_2026_78578_MOESM6_ESM.xlsx-Fig_3e-Calu-6; 41467_2026_78578_MOESM6_ESM.xlsx-Fig_3f-Caco-2

Paper: PMC13789912
